Paper: PMC9067151
Source: Rummagene, which extracts columns of genes from supplementary tables. Genes are given as human symbols even where the study used another organism, and not in the table's order.

Column: MOL2-16-1841.nxml--Unnamed_0
Caption: except for WTAP and both erasers, as well as between VIRMA and FTO (Table **2**)  Correlation between different regulatory proteins. Spearman's rank correlation coefficient (rho)m6AMETTL3METTL14VIRMAWTAPFTOALKBH5
Genes (6): VIRMA, ALKBH5, FTO, WTAP, METTL3, METTL14
